Paper: PMC7021549
Source: Rummagene, which extracts columns of genes from supplementary tables. Genes are given as human symbols even where the study used another organism, and not in the table's order.

Column: mmc2.xlsx-Sheet1-Unnamed_1
Caption: See also Figure S1 and **Table S1**  Table S1. AP-MS and BioID Proteomic Analysis of PTPRA, RET, GDNF, and GRB2 Proteins, Related to Figure 1BList of AP-MS and BioID identified interactors of PTPRA, RET, GDNF, and GRB2 bait proteins. The data are filtered against respective GFP controls with preys showing frequency ≤3 and average PSM <1.5 were excluded. Preys appearing in either AP-MS or BioID purifications and showing average PSM fold change (avg. GFP/avg. prey) of at least >1.5 are retained for network construction. The novel (uk = 1), known (k = 2), and prey-to-prey (pp = 3) interactions were retrieved from the PINA interaction database
Genes (12): AIP EGFR ERBB2 EXOC3 GDNF GRB2 IGF1R NCK2 NRP1 PTPRA RET SRC

Column: mmc2.xlsx-Sheet1-Unnamed_3
Genes (60): AIP AKAP5 ANK3 ARC BASP1 CAMLG CBL CCDC88A CERS2 CHP1 CRK CRKL EGFR EPCAM EPN1 ERBB2 ERBIN EXOC3 FAF2 FAT1 FRS2 GAB1 GDNF GPRIN3 GRB2 GRIN1 IGF1R ITM2C KCNB2 LRIG2 MARK2 MARK3 MIB1 NCK2 NHSL1 NRP1 NUMB NUMBL PARD6B PCDH7 PEA15 PEAK1 PLCG1 PTK7 PTPRA PTPRE RAPH1 RET ROR2 SHB SHC1 SOS1 SOS2 SRC SYAP1 TULP3 TYK2 UNC5B UNC5C VRK2

Column: mmc3.xlsx-Sheet1-Unnamed_5
Caption: (i.e., maximum) is set to 100% (green dotted line). See also Figure S4 and **Table S2**  Table S2. MS-Based RET Dephosphorylation Assay, Related to Figure 5BList of phosphotyrosine sites that are obtained with a high localization probability score of ≥0.75, under two reaction conditions RET + GFP (control) and RET + PTPRA. The MS-raw intensities are converted to log2 values for plotting heatmap
Genes (494): AARS1 AARS2 ABCC1 ABHD14B ACAD9 ACADM ACAT1 ACBD3 ACLY ACO2 ACOT7 ACSL4 ACTR10 ACTR8 ADD3 ADH5 ADI1 ADSS2 AGPS AGTRAP AHSA1 AK6 AKAP12 ALDH18A1 ALDH1B1 ALDH6A1 ALDH7A1 ALDH9A1 ALYREF AMOT ANXA11 AP1M1 API5 APIP APOO APPL1 ARG2 ARHGAP5 ARHGDIA ARNT ARPC3 ASNS ASPH ATIC ATP5IF1 ATP5ME ATP5MK ATP5PB ATP5PO ATP6V1A ATXN2L BCKDHA BLOC1S4 BYSL BZW1 C19orf25 C1orf52 C9orf78 CACUL1 CACYBP CALD1 CALR CALU CANX CAPNS1 CARS2 CAST CCDC12 CCDC124 CCNH CCT3 CCT4 CCT5 CCT7 CCT8 CD2AP CDK13 CDK5RAP3 CDV3 CFAP20 CFAP298 CFL1 CGGBP1 CHMP7 CIAPIN1 CKMT1A CLCC1 CLIC1 CLINT1 CLPP CLTC CLUH CMC2 CMPK1 CNBP CNN3 CNOT12 COX4I1 CPNE3 CPSF6 CS CSE1L CSK CSRP2 CSTF1 CTNND1 CTPS1 CTPS2 CTTN CUEDC2 CUL4B CUL5 CWC27 DARS1 DBNL DBR1 DCTN1 DCTN2 DCTN4 DDRGK1 DHFR DHTKD1 DHX9 DIABLO DIS3 DLD DNAJA1 DNAJB1 DNAJC7 DSTN DYNC1H1 ECE2 EEF1D EGFR EGLN1 EIF3A EIF3D EIF3L EIF4B EIF4H EIF5 ELAVL1 EPB41L2 EPRS1 ERH ERP44 ESD ESYT1 ETFA ETFB FAF1 FASN FASTKD4 FHL1 FKBP4 FKBP8 FUBP1 G6PD GAB1 GANAB GATC GDI1 GFM1 GLMN GLS GMPPA GMPR2 GNAI3 GNPDA1 GOLGA5 GOPC GPX1 GRB2 GRHPR GRSF1 GSK3A GSPT1 GSTP1 GTF2I GTF3C5 GYG1 HADH HCCS HGS HINT3 HNRNPA0 HNRNPC HNRNPH3 HNRNPL HNRNPLL HSD17B12 HSP90B1 HSPE1 HTATSF1 HYOU1 IARS1 IARS2 IDE IDH1 IDH2 IDH3A IKBIP INPPL1 INTS8 IPO9 IRS4 ISCU ITGB1 ITPA IVD KHDRBS1 KHSRP KIF1A KLC1 KLC4 LAMP1 LAMTOR1 LARS1 LARS2 LDHA LDHB LETM1 LMNB1 LONP1 LRPPRC LRRC59 LSM14A LSM6 LYRM4 MAP1B MAPT MAT2A MAZ MCCC2 MCFD2 MCM2 MCM6 MCM7 MCRIP1 MIA3 MPG MRPL34 MRPL40 MRPL46 MRPL49 MRPL55 MRPS18B MRPS26 MSH2 MTCH1 MTHFD1 MYL6 NAA15 NACA NAF1 NAP1L1 NARS1 NASP NCDN NCK1 NDUFAF2 NDUFAF3 NDUFS1 NDUFV1 NFYA NHLRC2 NKRF NOSIP NPEPPS NSFL1C NTMT1 NUCKS1 NUDT21 NUP62 OAT OCRL OPTN OTUB1 P4HA1 PAF1 PAG1 PAICS PAM16 PAPSS1 PAPSS2 PARP1 PCNA PDAP1 PDCD6IP PDGFRB PDHA1 PDIA3 PDLIM1 PDLIM5 PES1 PEX3 PGK1 PGRMC1 PIH1D1 PIR PITHD1 PLCG1 PNPO PNPT1 POGLUT2 POLA1 POP1 POP4 PPA1 PPM1G PPP1R14B PPP1R7 PPP5C PQBP1 PRDX4 PRDX6 PRKACB PRKCD PRKDC PRPF31 PSMA1 PSMC1 PSMC2 PSMC4 PSMC5 PSMC6 PSMD11 PSMD12 PSMD3 PSMD6 PSMG1 PTBP1 PTGES2 PTPN1 PTPN11 PTPN23 PTTG1IP PXN PYGB PYGL PYM1 QTRT1 RABGGTB RABL6 RACK1 RAD18 RAN RARS1 RASA1 RBM22 RBM3 RBM42 RBM8A RCC1 RCC1L RCN1 RDH10 RET RNASEH2B RNF113A RNF14 RPL17 RPL26L1 RPL27 RPL27A RPL28 RPL29 RPL32 RPL35 RPL36AL RPL7 RPN1 RPS11 RPS12 RPS25 RPS29 RPS3A RPS5 RPS7 RPSA RRM1 RTCB RTF1 RUFY1 RUVBL2 SAMD4B SAP30BP SAR1A SCAMP3 SCFD1 SCO1 SCO2 SDHA SDHB SEC16A SEC22B SERBP1 SERGEF SERPINH1 SETD3 SF3A1 SF3A3 SF3B2 SFPQ SGTA SH3GLB1 SHMT2 SLC1A5 SMARCA4 SMG9 SNAP29 SND1 SNRPC SNU13 SNX6 SPR SPTLC1 SRP9 SRRT SRSF1 SRSF7 SRSF9 SSBP1 SSNA1 SSR4 SSU72 STAM2 STIP1 STRAP STT3B STUB1 STX4 STXBP3 SUCLA2 SUCLG1 SUCLG2 SUGT1 SURF2 TACO1 TAF7 TAGLN2 TARS1 TBC1D15 TCEA1 TCEAL4 TCP1 TDP2 TES TEX15 TFAM THUMPD1 TIMM10 TIMM9 TLN1 TMED10 TMED2 TMOD3 TMPO TOMM34 TRIM28 TRMT112 TRMT13 TRMT1L TSFM TTC9C TUFM TXNDC9 TXNL4B UBA1 UBA6 UBE2C UBE2G2 UBE2L3 UBR7 UCHL5 UFD1 UNG UPF1 USP48 VAV2 VBP1 VCP WDR44 WIPI2 XPNPEP1 XRCC5 XRCC6 YAP1 YARS1 YJU2 YWHAQ ZC3H15 ZMYM4 ZW10
